Gene lists read by software from the paper's tables and supplementary files (Rummagene). Names were converted to human gene symbols, whatever the organism studied; row order is not kept.

Genes (1744): A4GALT, ABCA5, ABCA9, ABCB1, ABCC12, ABCC9, ABCD2, ABCD4, ABHD12, ABHD5, ABL2, ABRACL, ABRAXAS2, ABTB2, ACAA2, ACAD11, ACADSB, ACAP3, ACBD4, ACBD6, ACCS, ACKR4, ACMSD, ACSS1, ACSS3, ACTR3, ACTRT2, ACYP1, ADA2, ADAM11, ADAM22, ADAM32, ADAM9, ADAMTS2, ADAP2, ADCK1, ADCY7, ADGRA2, ADGRB2, ADGRB3, ADGRE1, ADHFE1, ADIPOR2, ADPRS, AFDN, AFMID, AGO1, AGO3, AGO4, AGRN, AGTRAP, AHI1, AHSA1, AJAP1, AK3, AK4, AKAP7, AKAP8, AKAP8L, AKAP9, AKR7A2, AKTIP, ALDH4A1, ALDH6A1, ALDH8A1, ALDH9A1, ALG10B, ALG5, ALKBH1, ALKBH3, ALOX5AP, ALX1, ALX4, ALYREF, AMER2, AMZ2, ANAPC1, ANAPC11, ANGEL1, ANGPTL1, ANGPTL7, ANK1, ANKEF1, ANKFN1, ANKIB1, ANKRD13D, ANKRD27, ANKRD28, ANKRD45, ANKRD65, ANO10, ANO2, ANO3, ANO5, ANXA6, AOX1, AP3M2, AP3S1, APBA1, API5, APIP, APMAP, APOBEC4, APOH, APOOL, AQP3, AQP7, AREL1, ARFGAP3, ARFGEF3, ARG1, ARHGAP18, ARHGAP20, ARHGAP28, ARHGDIA, ARHGEF16, ARHGEF5, ARL14EP, ARL14EPL, ARL16, ARMC1, ARPC5, ARR3, ARSG, ARSI, ASF1A, ASH2L, ASPH, ASPSCR1, ASTE1, ASTN1, ATAD5, ATG12, ATG7, ATL2, ATOX1, ATP10D, ATP2B1, ATP2B2, ATP2C1, ATP6V0B, ATP6V1E1, ATP8A2, ATP8B1, ATPSCKMT, AURKAIP1, AVEN, AXIN2, AZI2, B3GALT6, B3GAT2, B3GLCT, B4GALNT3, B4GALT2, BAG4, BAHCC1, BAIAP2, BATF, BBOF1, BBOX1, BCAT1, BCKDHB, BCL10, BCL2L11, BCL2L13, BCLAF1, BFSP2, BHLHE22, BHLHE41, BID, BMAL2, BMP2, BPGM, BPTF, BRCA2, BRD4, BRD7, BRF2, BRINP2, BRINP3, BRWD3, BTBD17, BTBD3, BTD, BTG1, BUB1, BUB3, BZW1, C1QL2, C1QL3, C1QTNF1, C1QTNF12, C2CD5, CA6, CA8, CABP4, CACHD1, CACNA1C, CACNA1E, CACNA2D4, CACNG1, CACNG4, CACYBP, CALD1, CAMK2A, CAMK2G, CAMK2N1, CANX, CAPN7, CAPNS2, CAPRIN1, CAPZB, CARD14, CARNS1, CASP9, CASZ1, CAT, CBLN1, CBX2, CBX4, CBX8, CBY3, CCDC112, CCDC137, CCDC169, CCDC24, CCDC27, CCDC28A, CCDC33, CCDC40, CCDC43, CCDC57, CCDC59, CCDC68, CCDC69, CCDC77, CCDC93, CCK, CCKAR, CCN1, CCN2, CCNA1, CCNE1, CCNT2, CCR4, CCR9, CCT5, CD34, CD44, CD59, CD74, CD79B, CD9, CD93, CDA, CDC20, CDC37L1, CDC42EP4, CDC50A, CDCA8, CDCP1, CDH6, CDH9, CDK14, CDK5R1, CDK8, CDKN1A, CDO1, CDV3, CDX1, CDX2, CEBPA, CEBPG, CECR2, CELF4, CELSR1, CENPL, CENPW, CEP104, CEP112, CEP152, CEP290, CEP350, CEP43, CEP85L, CEP89, CEP95, CERK, CFAP144, CFAP53, CFAP57, CFLAR, CHD5, CHD7, CHD9, CHGB, CHM, CHMP6, CHN2, CHRM5, CHST15, CHST8, CIPC, CITED2, CLCA2, CLCF1, CLCN4, CLCN6, CLDN12, CLEC14A, CLEC3B, CLK1, CLK4, CLSPN, CLSTN1, CLVS1, CLVS2, CMAS, CMC1, CMTM6, CMTM7, CMTM8, CNBP, CNMD, CNOT10, CNOT6, CNPY3, COG1, COIL, COL12A1, COL16A1, COL19A1, COL23A1, COL24A1, COL8A2, COL9A1, COL9A2, COLGALT2, COLQ, COMMD10, COMMD8, COMMD9, COP1, COPS2, COQ6, CORIN, CORO1B, CPAP, CPNE4, CPNE8, CPTP, CPVL, CPXM2, CREB5, CRH, CRIP1, CRIP2, CRLF3, CRLS1, CRNKL1, CROT, CRTAP, CSF1R, CSF3R, CSNK1D, CST7, CSTF2, CTBP2, CTBS, CTIF, CTNNB1, CTRC, CTXN2, CUBN, CUL9, CXCR4, CXCR6, CYLD, CYSLTR1, CYTH1, DACH2, DARS1, DARS2, DAZL, DBF4, DCAF12, DCAKD, DCBLD1, DCC, DCDC1, DCLK1, DCN, DCP1B, DCTN4, DDAH1, DDHD2, DDX18, DDX19B, DDX28, DDX5, DEPDC1, DFFA, DFFB, DGKE, DHRS3, DHX9, DIAPH2, DISP3, DKK4, DLGAP1, DLGAP3, DLL1, DLST, DMAP1, DMD, DMRT1, DMRT2, DMXL1, DNAAF19, DNAH17, DNAI1, DNAI2, DNAI3, DNAI4, DNAI7, DNAJA2, DNAJC13, DNAJC16, DNAJC24, DNAJC6, DNALI1, DNASE2B, DOCK8, DOP1A, DPEP2, DPH3, DPP10, DPY19L3, DRAXIN, DROSHA, DSTN, DTD1, DTWD1, DTWD2, DUS1L, DUS2, DUSP11, DUSP6, DUT, DVL1, DYM, DYNC1LI1, DYNLT2, DZANK1, EAF1, EBNA1BP2, ECHDC1, ECT2L, EDA, EDEM3, EEF1AKMT1, EEF1AKMT2, EFCAB6, EFHB, EFHD2, EFTUD2, EHF, EIF1B, EIF2AK4, EIF2B2, EIF3F, EIF4EBP1, ELAC1, ELF1, ELF5, ELOVL1, ELOVL4, ELP4, EMC1, EMC7, EN1, ENDOV, ENGASE, ENO1, ENPP1, ENPP3, ENPP7, ENTPD3, ENTPD5, ENTPD6, ENTREP1, EOMES, EPB41L2, EPB41L3, EPYC, ERC1, ERLIN2, ERMP1, ERN1, ESF1, ESRP2, ESRRB, ETFRF1, ETNK1, ETV7, EVA1B, EVX1, EXOSC10, EXOSC7, EXOSC8, EXT2, EYA4, FABP7, FAM135A, FAM13B, FAM161B, FAM163A, FAM171A1, FAM171A2, FAM184A, FAM20A, FAM20B, FAM219A, FAM227B, FAM53B, FANCF, FASN, FAT2, FBLN7, FBN1, FBXL14, FBXL15, FBXO2, FBXO3, FBXO33, FBXO6, FCF1, FDX1, FECH, FEM1C, FERMT1, FGD2, FGF7, FGF9, FGFR1, FGFR1OP2, FHAD1, FHL2, FHL3, FIBIN, FILIP1, FJX1, FKBP14, FLRT3, FLT1, FLT3, FLVCR2, FMNL1, FOS, FOXA1, FRMD3, FRY, FSCN2, FSHB, FSIP1, FTO, FXN, FYCO1, FZD1, FZD2, G3BP1, GAA, GABRA2, GABRA4, GABRB1, GABRD, GABRG1, GADD45A, GALK2, GALM, GALNT15, GARRE1, GAS2, GASK1A, GBF1, GCC2, GCGR, GEMIN2, GEMIN6, GFAP, GFPT2, GGCT, GH1, GINS1, GINS4, GJA1, GJA4, GJB3, GJC1, GK, GKAP1, GLB1, GLIS3, GLRA1, GM2A, GNA13, GNB1, GNG12, GNG5, GNL2, GNMT, GOLGA7, GOLT1B, GOPC, GP9, GPAT4, GPATCH1, GPATCH2L, GPATCH8, GPCPD1, GPD1L, GPI, GPR108, GPR142, GPR152, GPR157, GPR174, GPR176, GPR26, GPR31, GPR39, GPR52, GPRC5C, GPS1, GPT2, GPX3, GRAMD4, GRIK3, GRK2, GRN, GSTZ1, GSX1, GTF3A, GTPBP10, GTSE1, GYS2, GZF1, H6PD, HACL1, HAO1, HBS1L, HDDC2, HDHD5, HDX, HEATR3, HEBP2, HECA, HELLS, HELZ, HES5, HEXIM1, HEY2, HGS, HIBADH, HIF1AN, HIGD1B, HINT3, HLF, HMCN1, HMGB1, HMGN3, HMGXB3, HMX2, HMX3, HNRNPA0, HNRNPAB, HNRNPH1, HNRNPLL, HOXA1, HOXA10, HOXA11, HOXA13, HOXA2, HOXA3, HOXA4, HOXA5, HOXA6, HOXA7, HOXA9, HRH1, HSD17B12, HSD17B4, HSF2, HSPH1, HTR1B, HTR6, HTRA1, HYCC2, HYI, IAPP, IARS1, IBTK, IDNK, IDO1, IDO2, IER5, IFFO2, IFNGR1, IFT43, IFT88, IGBP1, IKBKB, IKZF5, IL12RB2, IL17D, IL17RA, IL1RAPL1, IL20RA, IL22RA2, IL23R, IMMP1L, IMPG1, INPP5B, INSIG2, INSL5, INSM1, INTS11, INTS13, IPO13, IRAG2, IRAK1BP1, IRF2BPL, IRX3, IRX5, IRX6, ISCA2, ISLR, ISLR2, ISM1, ISM2, ISY1, ITFG1, ITGA2B, ITGA8, ITM2A, ITPR2, IVNS1ABP, JAG1, JAK1, JAK2, JAZF1, JDP2, KANK1, KAT2B, KAT6A, KATNAL1, KATNBL1, KAZN, KCNA10, KCNA2, KCNA3, KCNA4, KCNAB2, KCNH8, KCNIP3, KCNJ16, KCNJ2, KCNJ8, KCNQ4, KCNU1, KCNV2, KCTD15, KCTD18, KCTD20, KDM2A, KDM4A, KDM5A, KERA, KIAA0319L, KIAA0408, KIAA1143, KIAA1328, KIAA1614, KIAA2013, KIF15, KIF16B, KIF18A, KIF18B, KIF19, KIF1B, KIF21A, KIF24, KIF25, KIF27, KITLG, KIZ, KL, KLHDC3, KLHL17, KLHL20, KLHL3, KLHL4, KMT2E, KPNA2, KRAS, KRIT1, L3MBTL3, LAMA1, LAMA2, LAMC1, LAMC2, LAMP5, LARS2, LATS2, LCA5, LCT, LDHB, LDLRAD3, LEPR, LEPROT, LETM2, LHPP, LHX4, LIMD1, LIMS1, LIN52, LIN7A, LIPG, LMBRD1, LMNTD1, LMO2, LMTK1, LNX2, LONP2, LOXL1, LPAR3, LPAR4, LPCAT2, LRP3, LRPAP1, LRRC30, LRRC38, LRRC3B, LRRC45, LRRC47, LRRC4C, LRRC52, LRRD1, LRRIQ1, LRRN4, LRTM2, LSM1, LSM10, LSM14A, LSM7, LTBP2, LTC4S, LUM, LUZP2, LYPD1, LZIC, LZTFL1, MAB21L1, MACROD2, MAD2L2, MAFG, MAL, MAML1, MAN1A1, MANEAL, MAP2K6, MAP3K14, MAP3K19, MAP3K5, MAP7, MAP7D1, MAPK4, MAPK9, MARCHF6, MARCO, MASP2, MBD2, MBIP, MCAT, MCM6, MCM8, MCMDC2, MCOLN2, MCOLN3, MCRIP1, ME1, ME2, MEA1, MEAF6, MED21, MED23, MED8, MEDAG, MERTK, METTL15, METTL25, METTL6, MEX3C, MFN2, MGAT4B, MGAT4C, MGAT5, MGME1, MGST3, MIA2, MIB2, MICAL3, MICOS10, MICU2, MID1, MIER1, MILR1, MINDY3, MIPOL1, MKKS, MKRN2, MLANA, MLH3, MMD, MMEL1, MMP2, MMP23B, MOB1A, MORN1, MOXD1, MPHOSPH8, MPL, MPPED1, MPPED2, MRPL12, MRPL16, MRPL2, MRPL20, MRPL3, MRPL57, MRPS14, MRPS15, MRPS5, MRPS9, MRTO4, MSH5, MTA1, MTCH1, MTCL3, MTERF1, MTF1, MTFR1, MTFR2, MTHFD2, MTHFR, MTIF3, MTMR6, MTOR, MTRF1, MTUS2, MUL1, MXRA8, MYADML2, MYB, MYBL1, MYEF2, MYF5, MYF6, MYL12B, MYLK3, MYO1D, MYO5B, MYO6, MYORG, MYOT, MYOZ1, MYOZ3, MYRIP, N4BP1, N4BP2L1, NAA16, NAA20, NADK, NALF2, NAPB, NARS1, NAT10, NBEA, NBL1, NCDN, NCF2, NCK2, NCKAP5, NCOA7, NDST1, NDST2, NDUFAF5, NDUFB3, NDUFB8, NEK10, NEK11, NEK9, NELL1, NETO2, NFATC3, NFKB2, NFYC, NGB, NGLY1, NHSL1, NIBAN1, NIF3L1, NINJ2, NINL, NKAIN2, NKAIN3, NKD1, NKIRAS1, NKX1-2, NKX2-1, NKX2-2, NKX2-8, NKX6-3, NME5, NMNAT1, NMNAT2, NMT1, NMT2, NMUR2, NOC2L, NOD1, NOG, NOL11, NOL6, NOL8, NOLC1, NOTUM, NOX1, NOXRED1, NPB, NPC2, NPHP3, NPHP4, NPHS2, NPL, NPLOC4, NPPB, NPTX1, NR1D2, NSD3, NTF3, NTS, NUDT19, NUDT2, NUP58, NUS1, ODF2L, OGN, OLFM4, OLIG3, OMD, ONECUT2, ORC2, ORC6, OSBP, OSBPL10, OSCP1, OTUD3, OVOL2, OXNAD1, OXSM, P2RY4, P4HB, PACS2, PACSIN2, PAK5, PAMR1, PAN3, PANK4, PAPPA2, PARP4, PARVB, PARVG, PATL1, PAX1, PAX2, PAX6, PAX9, PCDH17, PCDH19, PCDH7, PCDH8, PCTP, PCYT2, PDC, PDCD2L, PDCD5, PDE3A, PDE4B, PDE6G, PDE7A, PDE7B, PDGFRB, PDHX, PDLIM1, PDPN, PDS5B, PDX1, PDZD11, PECAM1, PEF1, PEPD, PET117, PEX10, PEX14, PEX26, PEX6, PEX7, PGD, PGF, PGGT1B, PGLYRP2, PGM3, PGS1, PHF10, PHIP, PHKB, PHYKPL, PI16, PIK3C3, PIK3CD, PIK3R4, PINK1, PIP5K1B, PITPNC1, PITX3, PKD2L1, PKD2L2, PKIB, PLA2G15, PLA2G4A, PLAT, PLCB1, PLCB4, PLCD3, PLCH2, PLCL1, PLCL2, PLEKHA1, PLEKHA2, PLEKHA8, PLEKHF1, PLEKHM1, PLEKHN1, PLGRKT, PLN, PLOD1, PLPBP, PLPP5, PLXNA2, PML, PNN, POC1B, POF1B, POFUT4, POLD4, POLG2, POLI, POLR1B, POLR3F, POMGNT2, POMP, POMT2, POP4, POU3F4, PP2D1, PPARG, PPFIA2, PPFIBP1, PPIL3, PPP1CA, PPP1R27, PPP1R3A, PPP2R5D, PPP3CB, PRDM16, PRDM2, PRG4, PRKACB, PRKAR1A, PRKCA, PRKCZ, PROM2, PRR15, PRR5L, PRSS35, PRXL2B, PSD, PSMB2, PSMD11, PSMD12, PSPC1, PSTK, PTER, PTK7, PTP4A2, PTPRCAP, PTPRF, PTPRK, PTPRQ, PUM3, PUSL1, PYGB, PYROXD1, QSOX1, R3HDM1, RAB11FIP1, RAB11FIP4, RAB27B, RAB2A, RAB3GAP1, RAB44, RAB5A, RABGAP1L, RAC3, RACK1, RAD52, RAD9A, RAF1, RAG1, RAG2, RALGAPA2, RALGPS2, RANBP2, RARB, RASAL2, RASAL3, RASGEF1C, RASL11A, RASSF8, RASSF9, RAVER2, RBBP9, RBFOX3, RBL2, RBM22, RBP7, RC3H1, RCL1, RCN1, RDX, RECQL, REP15, REPS1, RER1, RERE, RFC3, RFNG, RFTN1, RFX3, RFX6, RFXAP, RGCC, RGL1, RGS16, RGS18, RGS8, RGS9, RGS9BP, RGSL1, RHBDL3, RHOT1, RHPN2, RIC1, RIMS3, RIN2, RNASEL, RNASET2, RNF130, RNF135, RNF146, RNF17, RNF186, RNF2, RNF207, RNF213, RNF217, RNF223, RNF6, ROR1, ROS1, RPE65, RPF1, RPGRIP1L, RPL15, RPL17, RPL21, RPL22, RPS12, RPS14, RPS6KA2, RPS6KA6, RPS6KB2, RPS6KL1, RPSA, RPTOR, RRBP1, RRP36, RRS1, RSPO1, RSPO3, RSU1, RUFY1, RUNDC3B, RWDD2A, RXFP2, RYR3, SACM1L, SALL1, SAMD11, SAMD3, SAMM50, SAP18, SATB1, SATB2, SCD, SCN4A, SCPEP1, SCRN1, SCUBE1, SDF4, SDK2, SEC16B, SEC23A, SEC24C, SEC31B, SECISBP2L, SEL1L2, SEMA6A, SEMA6D, SENP6, SERBP1, SERINC1, SERPINC1, SERTM1, SF3A3, SFPQ, SFRP1, SGIP1, SGK1, SGK3, SGO1, SGO2, SGSH, SH3BGRL, SH3BGRL2, SH3BP5, SHANK2, SHC4, SHCBP1, SHCBP1L, SHISA2, SHISAL1, SIAH1, SIRT7, SKA1, SKA3, SKAP2, SLC12A1, SLC12A4, SLC16A3, SLC16A6, SLC17A6, SLC18B1, SLC1A1, SLC1A2, SLC24A3, SLC24A5, SLC25A10, SLC25A18, SLC25A21, SLC25A33, SLC25A38, SLC25A40, SLC26A11, SLC2A12, SLC2A13, SLC2A5, SLC35D3, SLC35E2B, SLC35F1, SLC35F5, SLC36A1, SLC38A10, SLC39A11, SLC46A3, SLC4A5, SLC4A7, SLC5A12, SLC5A7, SLC66A1, SLC6A1, SLC6A11, SLC6A12, SLC6A13, SLC6A15, SLC6A2, SLC6A20, SLC6A7, SLC6A9, SLC7A1, SLC7A10, SLC7A9, SLC8A1, SLCO1A2, SLCO1B3, SLCO1C1, SLIRP, SLX4IP, SMAD4, SMAD7, SMAD9, SMAP1, SMAP2, SMARCA2, SMG7, SMIM1, SMIM12, SMIM3, SMOC2, SMPDL3A, SMURF2, SNAP25, SNAP91, SNIP1, SNRK, SNW1, SNX10, SNX20, SNX5, SOAT1, SOCS3, SORBS1, SOX5, SOX9, SPARC, SPART, SPATA1, SPATA6L, SPATS2L, SPSB1, SPTLC2, SPTLC3, SQSTM1, SRF, SRI, SRM, SRP14, SRPK2, SRPX2, SRSF3, SRSF7, SSH3, SSPN, SSTR1, SSTR2, SSTR4, SSU72, SSX2IP, ST3GAL3, ST6GAL2, ST8SIA1, ST8SIA3, ST8SIA6, STAMBP, STAR, STARD13, STEAP1, STEAP2, STEAP4, STIM2, STK38, STK38L, STK40, STOML1, STRA6, STX3, STX6, STX7, STXBP4, SUGT1, SULT4A1, SUPT20H, SUSD5, SUZ12, SVIP, SWT1, SYDE2, SYN2, SYNDIG1, SYNDIG1L, SYNPO, SYNPO2L, SYTL4, SZT2, TAAR1, TAAR5, TAB3, TACC1, TAMM41, TARDBP, TASP1, TAX1BP1, TBC1D10C, TBC1D16, TBC1D19, TBC1D21, TBC1D22A, TBC1D32, TBC1D5, TBC1D9B, TBPL1, TBX22, TCAIM, TCF21, TCF4, TCN1, TCOF1, TDRD12, TDRD5, TEFM, TEKT2, TENT4B, TENT5A, TENT5D, TEPSIN, TET3, TEX2, TEX26, TFAP2E, TGFB3, TGFBRAP1, TGM4, THBD, THBS1, THBS2, THEMIS, THRAP3, THRB, THSD7B, THUMPD2, TICAM2, TIE1, TIMP2, TIMP4, TINAGL1, TJP2, TK1, TM2D2, TM7SF3, TMC2, TMC6, TMCO4, TMED10, TMED7, TMED8, TMEM100, TMEM108, TMEM121B, TMEM125, TMEM158, TMEM163, TMEM200A, TMEM200C, TMEM201, TMEM235, TMEM240, TMEM35B, TMEM51, TMEM52, TMEM63C, TMPPE, TMTC2, TMTC3, TMX4, TNFAIP3, TNFAIP8, TNFRSF18, TNFRSF1B, TNFRSF8, TNIP1, TNMD, TNN, TNR, TOM1L1, TOP2B, TOPAZ1, TOPBP1, TOR1AIP1, TOR1AIP2, TOR3A, TOX3, TP73, TPBG, TPD52L1, TPGS2, TPR, TPRG1L, TRAF6, TRAK1, TRAPPC3, TRAPPC6B, TRDMT1, TRIL, TRIM25, TRIM36, TRIM41, TRIM44, TRIM55, TRIP10, TRMT11, TRMT1L, TRMT6, TRMU, TSEN15, TSEN2, TSHZ3, TSPAN10, TSPAN19, TSPAN6, TSPO, TTC17, TTC34, TTK, TTL, TTLL1, TTLL12, TTLL2, TTLL5, TTLL7, TTPA, TTYH2, TXLNB, TXNL1, TYW5, UBA2, UBA5, UBAP1, UBAP2, UBE2E1, UBE2E2, UBE2J2, UBE2R2, UBE2U, UBE3D, UBE4B, UBIAD1, UBL3, UBQLN1, UBR4, UBXN10, UBXN4, UCK2, ULK4, UNC5D, UNC93A, URI1, USP18, USP36, USP54, USPL1, UTP11, UTP6, UXS1, VASH1, VAV1, VCF1, VCPIP1, VDAC3, VGLL2, VIM, VIPAS39, VLDLR, VNN1, VPS13D, VPS35, VRTN, VSTM2B, VSX1, VSX2, VWA1, VWA5B1, VWA8, VWF, WASF3, WBP4, WDR27, WDR7, WDR88, WIPF3, WIPI1, WIZ, WNK1, WNT5B, WNT8B, WRAP73, WT1, WTIP, WWC3, XCR1, XKRX, XPO4, XPR1, XRN2, YLPM1, YRDC, YTHDF3, ZBTB14, ZBTB37, ZC2HC1C, ZC3H12A, ZC3H12C, ZC3H6, ZCWPW2, ZDHHC20, ZDHHC22, ZDHHC3, ZMAT4, ZMYM2, ZMYM4, ZNF207, ZNF385D, ZNF410, ZNF423, ZNF507, ZNF536, ZNF703, ZNF711, ZNF804B, ZNG1A, ZNRF2, ZRANB1, ZRANB3, ZSWIM8
Column: supp_evv119_Supplemenmtary_Tables.xlsx-SupplementaryTableS1-Human_Gene_Name
Caption: Supplementary Data

Genes (19): ARG1, BRD7, COQ6, CTBP2, CTNNB1, DCTN4, DMRT1, EIF2B2, ENO1, EPB41L3, KAT2B, RAB5A, RPE65, RUFY1, SPARC, TAX1BP1, TOP2B, TPR, WT1
Column: evv119.pdf-3-Gene

Paper: PMC4524486 (part 2 of 2)
